Paper: PMC3487887
Gene lists read by software from the paper's tables and supplementary files (Rummagene). Names were converted to human gene symbols, whatever the organism studied; row order is not kept.

Column: 1471-2407-12-195.nxml--Gene
Caption: Results from association analyses for 40 SNPs and breast cancer prognosis are presented in Table**2**  Association of SNPs in microRNA biogenesis pathway genes and breast cancer survivalGenetic modelAGO1AGO2DGCR8DICER1DROSHAFMR1GEMIN3GEMIN4HIWIp68p72RANXPO5
Genes (11): AGO1 DDX20 PIWIL1 DGCR8 XPO5 FMR1 DROSHA RAN GEMIN4 DICER1 AGO2
